Gene lists read by software from the paper's tables and supplementary files (Rummagene). Names were converted to human gene symbols, whatever the organism studied; row order is not kept.

Genes (27): COL3A1, GRIA3, WNT2, CCDC157, LAMA1, TPSB2, PRR4, ASPRV1, SLC4A11, CTSG, PIEZO2, COL5A1, GXYLT2, ZNF620, IL1B, OSR2, ABI3BP, DPP4, CCL18, RP1, CPZ, ADAMTS2, COL1A1, MMP2, C1QTNF3, TPSAB1, COL1A2
Column: ijms-25-07590.nxml-Table_1-Gene_Name

Paper: PMC11277027
